Paper: PMC13721470
Source: Rummagene, which extracts columns of genes from supplementary tables. Genes are given as human symbols even where the study used another organism, and not in the table's order.

Column: v1.xml-Table_1-Assigned_name
Genes (10): HAT1, HDAC1, HDAC2, HDAC3, HDAC4, HDAC5, HDAC6, HDAC7, HDAC8, NAA60
